Paper: PMC7113376
Gene lists read by software from the paper's tables and supplementary files (Rummagene). Names were converted to human gene symbols, whatever the organism studied; row order is not kept.

Column: Table_4.XLSX-Prioritization_of_factors-Unnamed_1
Caption: the BC-specific CRN. The prioritizations of all candidate BC-associated risk factors were provided in **Supplementary Table S4**  Prioritization of all candidate factors  Click here for additional data file
Genes (1249): AMBP, AHR, TRIB2, TFCP2, RUNX3, SET, PPOX, TGIF2, YY1, IMPDH1, MYH1, HMOX1, NFKB2, SLC12A4, STX1A, BACE1, PTPN23, TGFBI, LIPG, BDNF, TCF7L2, TBXAS1, TP53I11, STAT2, SLC19A3, SLC34A2, ITLN1, FUS, USP25, CORO2B, GDAP1, TMSB15A, PLAU, FERMT2, PITX3, MYH9, MN1, SMAD2, FLG, OSGEPL1, RAB14, SMAD3, TERT, XAF1, NANOG, CASP9, TFF1, CLDN5, PTPRF, GATM, LAMP1, CYP46A1, CBLN2, PSMD9, HLTF, GATA3, PROM1, MSN, IL12B, JUN, MET, FCER1G, ELK1, CEBPE, MZF1, EED, SMAD4, GUCY2C, ROBO4, SOX10, TUG1, HP, IGF1, FBN1, NOG, CD53, DDX53, LMNB2, SOX9, TPM1, NCOA1, MED1, PPAT, PLD2, POU5F1, IL2RG, ABCC4, ARHGAP19, ARHGAP32, MMP2, MAPK3, PWWP2A, TNFSF10, ITGAV, HOXB5, NCOR2, ABCC1, P2RX7, MDM2, ZHX2, TMED7, GATA1, LTB, WT1, DOCK7, CASP6, PURA, GRB2, EPO, NFIL3, CTDSP2, PLCB1, GNAI2, CNOT6L, FSCN1, NCF4, DNMT3B, ANGPTL4, FOXM1, GRB10, DGAT1, MTAP, BCL6, SWAP70, SMARCD1, EPAS1, SSTR2, NPPA, CHGA, SPRY2, SLC45A3, GAA, CXCL12, CD80, GATA2, ZBTB4, IGFBP1, E2F7, NFE2L2, IL1RN, MYLIP, HBEGF, SMO, GAPDH, UBAP1, S100A8, CCND2, NCAM1, VWF, PCNA, MYH7, TFCP2L1, AKR1C3, ADRB2, ZEB1, ST7L, KIRREL2, LAMC1, NR2F2, HSD17B7, SH3BGRL, KLK4, WNT2B, CNTFR, AQP3, PYCARD, FAM135A, ABCB11, BMI1, TAF7, TF, HOXC13, TP53, TIMP3, YOD1, BRD3, TGFBR2, IMPDH2, SOCS3, NKX2-1, CCL11, EGFR, IL2, STAR, SIRT6, ZNF217, FOSL1, ITIH1, ZNF384, RNF2, KLF9, TMT1A, CDKN1B, SLC2A4RG, IKZF1, KLK3, GLTP, CR2, SYPL1, SLC2A4, POU2F1, SLC34A1, ACVR1, NLK, CYP17A1, AKT1, PODXL, ESR1, SLC9A8, PUM2, CEBPB, KLF17, TNNI1, TAB1, SNCA, MCL1, ACBD3, AFAP1, REL, VIP, RUNX1, GABPA, LDOC1, CA1, NARS1, PSIP1, GJB1, IKZF2, ILF2, BCL2L1, BHLHE40, BRCA2, MBP, PIK3CA, IRF1, CNN1, PRKCH, ETS2, MAGEA3, USF2, KLF1, MLEC, OPRM1, ESRRG, HSPH1, WNT4, PHLPP1, LIF, NOTCH2, CYP2A13, MBD1, CDX2, TXNRD1, UGT1A8, PARG, WDR4, CTNNB1, SRD5A3, MMP14, SLC10A1, RB1, TAL1, SREBF2, MTA1, NOTCH3, ITGB1, ASH1L, PDLIM7, RICTOR, PBX3, NES, NF1, IL13, DCN, SP7, ARL2, SMAD1, MSMO1, TAB3, MITF, SRF, MCPH1, RTN4, FOXO3, KISS1, SLCO1B3, ELF1, ABCG2, RECK, KRT16, CYP2E1, CDH2, B3GALT5, NEUROG3, LDHB, GSS, PAK1, MYOG, NRIP1, PHOX2A, MKI67, LGALS1, HES5, HOXB2, BMPR1A, ALOX15, PSG5, IRS2, USF1, SEPTIN7, ITGA2, ZBTB10, SLC1A3, RARB, IL12A, VPS51, ATF4, AKR1C2, TEAD1, VIM, GUCY1B1, NOLC1, TMEM184B, CASZ1, KLK10, IFT38, APOA5, E2F3, PIAS3, BARD1, IDH1, TLR2, HBE1, GJA1, SOCS6, PARP1, KLF4, MLH1, MAX, PPARA, NR2F1, TAF12, CREB5, FOS, GJB2, SI, NCOA3, PPP3CA, IFIT1, CRYBG1, ERG, TLR4, HIPK1, RIDA, SERPINE1, ZNF300, COPS5, CYBA, ERVW-1, TBXA2R, NAIP, SP2, ANAPC16, TFAP4, PYGO2, RAB5A, CAT, SERPINC1, PRPF38A, HNF1A, CPEB4, ABCA7, SDCBP, DOCK1, GFI1, HAND2, VHL, NOS1, CASP14, CYP11A1, VPS4B, CXCL1, KDM1A, THRB, ALOX5AP, TLN2, CEP83, ZNF281, PKD1, LATS2, MC4R, ERVK3-1, TLX1, ATF3, IL21, TNFSF13B, IQGAP1, BCL2, HSPB1, NR2C2, IFNB1, HBP1, PLA2G7, PIN1, PRKCB, ENO1, NAB2, SLC15A1, EDF1, AFP, PLK2, RERE, KIF23, DPP4, EHMT2, ZBTB2, DNPEP, ICOS, PAEP, POU4F1, KHSRP, SOST, LYN, NKX2-8, SLC39A1, NRP1, MAP2K3, PTEN, IL3RA, MYCN, NTF3, MMP12, SNAI2, EIF4E, RET, IRF8, IFNGR1, HSD3B2, FYN, MYBL1, EDA, S100A6, IL4, MMP7, ITGA5, S100B, NTRK2, BSG, DPP3, GTF2IRD1, CAD, E2F1, TBP, HSD17B1, TP53INP1, EMX2, EZH2, HOXA1, VEZF1, TNF, TOPORS, RPS6KB1, MAZ, FOXA3, HSPA4, CLC, L1CAM, BDH2, PKM, ESRRA, NFIA, ZNF148, MIP, YAP1, CAMK4, NPNT, COL4A2, GFI1B, FOXN3, HSD11B2, DDX5, CDK2, NET1, PREX1, TFRC, ZNF76, VCAM1, IL17A, MRC1, GRAP2, ID2, EEF1A1, HBG1, PAX8, LCP1, PRDM1, LRRC59, TACC3, MMP15, ZNF395, ZBTB7A, HOXA5, DMBT1, LTBP3, SOX6, SLC19A1, IL12RB2, IFITM3, ABCB6, MMP10, VAC14, MYC, FBXW7, KIT, CHUK, FGFR3, SP4, DNAJB4, GH1, GDF15, PEX11G, DAXX, DCT, CDKN1A, HAS2, HNF4G, PTGS2, MSH2, CREB1, PER2, HSPA5, CCR7, ROCK1, IL6, CCNA2, MSLN, KEAP1, APOA1, TYMS, PTP4A1, PNP, ACVR2A, IL10, MYOCD, NCAPG, DIO1, SMARCA2, MST1R, POU3F2, NDRG2, CD8A, MUC7, UGT1A10, SLC23A2, FASLG, RTCA, CASP8, MAP2K1, BAG4, IRS1, TJP1, CAPRIN1, MEF2A, PAX6, SLC7A1, RUNX1T1, PRKG1, CRHBP, SMAD7, MEF2C, HDAC1, CGA, PTHLH, ESR2, EGR3, REXO1, FANCG, MYOD1, NFYB, MYH6, F11R, NR1D1, HDC, SAP30L, FOXP4, PLCG1, ABL1, HTT, MYLK, POU1F1, MIF, NEU3, IL3, CHI3L1, GAST, FTH1, DMTF1, FGFR1, DICER1, MCAM, PLK1, PTMS, HOXD10, PARP8, SGPL1, NFYA, ARHGAP12, MBNL3, NQO2, TIAM1, MAOB, MTMR14, NRF1, TNFSF12, CDC25A, CD3G, MYBL2, FMR1, CFTR, RHO, SMPD3, EFNA4, GIT1, ACSL4, TRMT13, IFNG, UBQLN1, CXCR4, KRAS, EPHX1, CCNE2, NGB, LY96, GLCCI1, CADM4, OTUB1, SERPINH1, MC2R, EIF2S1, ADAR, AIFM1, ATF2, ECHDC1, ALOX5, CHIT1, CRYAB, C3orf18, ATM, RAB13, HIF1A, UGP2, GYPB, CD40LG, CTCF, MAPK14, RPA2, SMOX, DNAJA4, FURIN, CD44, FADD, MAP2K6, VGLL4, ATG3, SMARCB1, GLS2, E2F4, RELA, SRD5A1, IRF2, BMP2K, RPS23, ERBB3, SRC, STAT1, CDC25C, BNIP3, TXNRD2, COL3A1, FASN, MAPK10, SDHA, NOVA1, CLDN18, S100A4, TPPP3, NCF1, LIN28B, FCER2, NFE2, ASZ1, NFATC1, EIF2S3, PAK4, CDC34, PPIF, ALB, REG4, SPI1, LIMK1, GPC3, IL2RB, IBSP, GRHL2, NR5A1, B3GALT4, PRKCE, ZFP42, XRCC6, HMGA1, ACP1, CXCL8, CCL26, EP300, CEBPA, LYL1, CD14, ICAM1, CD3E, PIM1, CRMP1, CDH13, CETP, SCARB1, SIAH1, IRF3, ARNT, DTL, ABCC10, NR2E1, MAP3K8, IVL, PBX1, CERT1, TENM2, DNMT1, MGMT, ANXA2, SLC5A5, PLAG1, IER2, KRT1, TRIM32, GRIA2, NR1H4, UBE2I, PIGR, F2R, WDR5, KRT4, TMPRSS2, DGUOK, MEN1, RARA, ODC1, VDR, TFAM, CSF3, CRIPTO, ITCH, DYRK1A, SERPINA3, FOXP3, TNFRSF10A, RPS6KA5, GPD2, TUSC2, MNT, EPOR, GATA6, RXRA, NR0B2, IRF5, NKX2-5, RAD52, ADAMTS12, NKIRAS2, GNRHR, IKBKB, RHOB, SMN1, ELF3, VEGFA, NKRF, CYSLTR2, IRF4, F9, ADAMTS1, MMP9, TLR7, IGF2, TGFB2, CYP3A7, RAB25, NEK2, BRD7, PLAUR, HGF, MMP3, NID1, PPEF1, KRT14, PSAP, PRKD1, TFAP2C, NOTCH1, ANKRD46, STAT5A, HOXB8, EZR, NR3C2, NTRK3, VEGFC, STAT4, CDH5, TGFA, PPARG, PRAP1, WNT10B, UGDH, CTNNAL1, PTPN9, BCL7A, THPO, NIPAL2, OSTM1, NFIC, TNFRSF10B, UHRF1, IFNL1, S100A9, JUP, PTPN6, LDHC, HBZ, PPM1D, CEACAM1, GDF5, SLC6A2, PHOX2B, POLE2, GFAP, CDX1, MTNAP1, COL7A1, TNFSF14, BRCA1, MAT2A, CAMP, ACAT1, CCL19, REST, SIKE1, PPP2R5E, BIRC5, NPY, CYLD, KLF15, FLI1, RUNX2, FOXA2, CHL1, HLF, GPC1, SLC25A3, KLF8, SPRED1, GSTP1, WARS2, COL13A1, NASP, PTK2, DNMT3A, SLC47A1, NFIB, GABPB1, CXCL10, TCEAL1, COL2A1, USP4, INHBB, HTR2C, EDNRB, RBM15, GNLY, CCND1, SPRR1B, GLI1, AURKB, PAX2, IGF1R, JAG1, CDK6, RARG, CPEB3, ELL3, PDGFRA, NR1I2, MPO, TRERF1, CYP1B1, ATXN1, TCF7, LEF1, CCR5, BCL2L11, CYB5A, ATAT1, HIPK2, RAX, TLR9, GALNT7, IFNL3, CCL20, CCKBR, BMAL2, MAPK8, SREBF1, S100A10, PBLD, SHANK2, TFAP2B, CRTC2, FOSL2, SFRP1, TCN2, FXR2, TRAF6, S1PR1, SUZ12, TOP1, VAMP7, NR1I3, EFNB2, SERPINA5, C3, NFAT5, ATF1, TNFSF11, NR4A1, EGR1, FSD1, RND3, ZIC1, HOXA10, DDX6, SFTPD, CEBPD, SRSF1, CYP27A1, PTGIR, YBX1, UTP20, AKNA, ANGPT2, WIF1, ITGB7, LOXL4, VLDLR, TCF3, DLL1, C1QBP, MCM10, EIF4G2, ZEB2, AGPAT2, ACOX1, CYP4F3, SOX18, ADH1C, HDHD2, NPAT, SPIB, ETV5, SP3, HCST, TRIM71, TAF6L, ARNT2, SFTPA2, SOX4, BGLAP, CCL7, IL32, DIRAS3, LTF, FOXD1, HNF4A, TP73, NFATC2, BMPR1B, RAD51, H3-3B, ABCG8, ETS1, KDR, SMARCA5, TXN, NKX3-1, CSHL1, GADD45A, SERPINB5, TNFRSF1B, FBLN1, CCL22, STAT3, CBL, SOX2, HK2, MRPS27, SLC22A10, RAB34, KLF3, RORC, ACTA2, LASP1, NDST1, EID1, DUSP10, PTPRD, SNCG, MAPK9, ELOF1, GOLPH3L, GRN, ALDOC, FCER1A, CD68, MLXIPL, TGFBRAP1, CYP2U1, TG, DPF2, TGFB1, ADAM12, CXCL13, UXT, LIN28A, CTSD, DKK1, SELE, BTG2, CXCL5, GPHA2, CAPNS1, STAT5B, RAF1, RBPJ, CYP2B6, PTPN11, PDPN, HBB, RAC2, ITGA11, AGO2, NR6A1, NRAS, TNK2, CD36, FGFR4, FAS, GBP1, C3AR1, MYH2, GAB1, LDLR, CSF1, SULT1E1, KRT32, KLF6, IKZF3, CSF2RA, CDK4, XDH, CREBL2, SP110, MEIS1, AHSG, TSC1, RBP4, FOSB, APAF1, ZHX1, MMP13, LRRC4, HMMR, NFKB1, BCAS3, CDH1, GNAQ, HIPK3, APOE, ISL1, CREBBP, VCAN, ELK4, PIK3CG, MIS12, C10orf143, PRKAR1A, IGFBP5, HOXA13, ATP1A3, RALA, SFPQ, AKR1B10, PTH, SERPINB9, SRY, WNT5A, ALAS2, ZNF106, CREM, TP63, DSC2, RHOA, TFF2, CA9, AANAT, POU2F2, ADGRL2, STAT6, PRG2, APP, SLC10A2, GPX2, APOB, IFI6, LPL, RAC1, TFAP2E, TUNAR, KLF13, EIF6, APOC2, YES1, ADH5, ID1, PLOD3, ROBO1, FGF20, INSM1, PRKCQ, RNASE2, PRTN3, DIS3L2, ZFAND4, ATG12, EIF2AK1, LIPC, MFF, ATP2C1, AR, E2F6, HSP90AA1, TOB2, DTX1, F3, TFAP2A, PPBP, CD4, MAPRE1, TXK, PREPL, MSR1, CCNB1, BAK1, PPP1R13B, ITGB3, IL2RA, SOCS5, CDK2AP1, HOXD9, ADAM9, MAF, PRDM2, ID4, LHX4, TK1, WEE1, CYP19A1, ENG, NAT1, CREBZF, TLR10, IL11, HDAC4, ME2, NR0B1, HNRNPK, SNAI1, SP1, CADM3, LAT, NR5A2, BDKRB1, SIRT1, B2M, HMGN2, RELB, CIITA, GFER, SLC19A2, UNG, SPP1, MYB, CALCR, VAV1, NOTCH4, MEOX2, CCDC6, JUNB, CYP51A1, CYP2C19, VSNL1, AHSP, POLK, BRAF, WWOX, IL13RA1, KIF2A, CDKN2A, ACTB, PIK3CD, HIVEP2, MMP1, CCL17, ABCB1, HSF2, ITGAM, PPP2CA, TAFAZZIN, POMC, MIOX, TIMP2, RAVER2, RREB1, LUM, S100P, ANGPT1, ABCD2, ZNF143, NQO1, PRF1, EGLN3, HES1, NR3C1, TSPAN14, ELF4

Column: Table_4.XLSX-Prioritization_of_factors-Unnamed_2
Genes (1245): PSIP1, TXNRD1, H3-3B, MC4R, UTP20, ABCC4, RHOA, SERPINE1, ZBTB7A, GATA6, LOXL4, SREBF2, WNT10B, STAT5B, YY1, PDLIM7, UBE2I, IQGAP1, POU2F2, LAMC1, LYN, CDH1, ELK4, VCAN, HMOX1, NFIL3, CEACAM1, RBP4, CNTFR, TMPRSS2, HOXB8, TLX1, CAMP, ABCB1, SOCS5, HMGN2, RND3, TYMS, APOB, ENO1, ZHX1, SLC2A4RG, SHANK2, BCL2L11, FXR2, CEBPD, TNFSF14, GRN, HNRNPK, PTH, KEAP1, PTPN11, BDKRB1, PPOX, APP, VIP, ITGA5, TFAP2E, DGAT1, GFAP, TFCP2L1, PIM1, CYBA, ELK1, ZNF76, MAP2K6, KRT16, S100A9, FANCG, ZEB2, CCL7, MAF, MLXIPL, EEF1A1, LY96, MYH7, E2F1, POLK, ADRB2, GRB10, SRC, LCP1, NFYB, CCND1, CAPRIN1, GNRHR, TNK2, ERVW-1, TNFSF11, TFAP2A, ALDOC, WARS2, CBL, MYCN, FGF20, PRDM1, CSF1, NR1I3, SLC34A2, UNG, NFIA, CD53, HSPA4, NFIB, MMP15, STAR, ZBTB2, NR6A1, ATF3, EIF4E, VHL, SLC45A3, RIDA, HK2, NFIC, SOD2, CDX1, SLC2A4, ENG, GNAI2, CD36, GTF2IRD1, CDH2, APOA5, HMMR, TP63, LDLR, HBE1, UGDH, KHSRP, PARG, SWAP70, SOX6, KLF3, TGFBRAP1, FADD, CYB5A, CHL1, CYP11A1, IFNL3, IRS1, TFAP4, MYBL2, IL12B, B2M, SMPD3, EZH2, CYP51A1, CDK2, PPAT, ATP1A3, CYP4F3, JUNB, IL2RA, PKM, MFF, SERPINH1, FASLG, IRF1, SOST, PTK2, MMP12, SLC1A3, TAL1, AKT1, TNFSF13B, EIF6, RAVER2, PIN1, IFNG, CREBZF, ZNF148, PRDM2, USP25, GPD2, EIF2S3, NPAT, KLK4, PSG5, YES1, SLC47A1, ATF1, SLC12A4, PEX11G, GH1, DDX6, LAMP1, NR5A2, POU4F1, CAD, PTGS2, ETS2, BDNF, CLDN18, CD8A, EFNA4, IVL, HIPK1, RREB1, NEUROG3, WNT2B, VSNL1, CADM3, PRKG1, HSF2, GLTP, ITGA11, TPM1, FOXA2, ABCA7, LUM, SLC15A1, RAB34, ADAMTS12, ALOX5AP, TNFRSF10A, ACTA2, KRT1, FMR1, AHSP, IL3, TLR2, CDC25A, TF, HOXD9, IDH1, FCER1G, ROBO4, CYP19A1, MAGEA3, HOXD10, PTPRD, UGP2, GDF15, ST7L, ICOS, C3, RAF1, CCL20, NKX2-1, REL, PRKCE, TEAD1, GAB1, SELE, PRKD1, RET, AKNA, IRF2, SDHA, DIO1, RNF2, IRF8, ANAPC16, TFAP2C, ID2, P2RX7, IKZF3, HSP90AA1, HLF, CD80, RELB, SULT1E1, GJB2, NOS1, DTL, NEU3, CYP1B1, MBD1, SP2, CXCL1, NET1, EZR, NR4A1, S100B, MLH1, BAK1, E2F4, SNCA, GLS2, NDST1, VCAM1, TRERF1, SLC7A1, GJA1, PLD2, FOSL1, ZFP42, BCL7A, ABCD2, ITCH, CAMK4, CCL26, ITGB7, IL13RA1, GFI1B, IRF5, SLC6A2, MAX, SOX10, MAPK14, SDCBP, TOPORS, NKX2-5, RAD52, PTEN, WNT4, WIF1, PNP, DIS3L2, GNAQ, SLCO1B3, DPP3, RPS23, DKK1, GATA2, DNMT3B, CDK2AP1, KDM1A, AHSG, TFCP2, MIF, PRPF38A, MYOD1, TIAM1, MIS12, IL13, EDF1, PSAP, CNN1, S100P, MMP2, WDR5, PBLD, DAXX, MEIS1, SLC23A2, SFRP1, GIT1, LASP1, IL2, IL4, TP73, FTH1, ALOX15, LDOC1, PLCB1, DPF2, MAPRE1, ILF2, CD40LG, PAX8, ERBB3, SFTPA2, MAP2K1, IRF3, PBX3, TBXAS1, BRCA2, TOP1, NRIP1, ESRRA, CASP8, SLC10A1, RTN4, UHRF1, CORO2B, CD44, CD4, LHX4, PTPN9, GRB2, EPOR, VPS51, HDAC4, PITX3, CRHBP, CDK4, NPNT, GATM, VAC14, ATM, MBNL3, IGFBP1, SLC19A1, TAB3, SLC19A2, WEE1, CD3G, NES, EPO, ITGAM, GNLY, ITGA2, SMOX, GSTP1, MYH1, EPAS1, CCNA2, CDC34, CYP2C19, MYOG, APAF1, S1PR1, KRT14, MNT, TAF12, TNFSF12, TRIB2, WNT5A, RALA, MMP3, ATG3, CHGA, CAT, IFT38, IL10, MYLK, RXRA, FBN1, SLC19A3, VGLL4, BSG, SP1, LAT, AR, FOS, CREBL2, SERPINA5, GDF5, MC2R, CCNE2, NCF4, PSMD9, TPPP3, VEGFC, ELF1, NR0B2, CYP2A13, ABCC1, NASP, SOCS3, IGF1R, KLK3, LIN28B, EHMT2, GAA, SPIB, EID1, KLF15, S100A10, SMARCA2, GOLPH3L, NKIRAS2, ERG, CCL11, EIF2S1, KRT4, BCL2L1, PYCARD, ARNT2, AFAP1, IL3RA, FBXW7, MCPH1, DDX53, NR5A1, AGO2, HIF1A, MYH9, ODC1, TLR9, HOXA13, TG, SEPTIN7, MTNAP1, KLF6, NRAS, KLF4, DNPEP, FLG, AANAT, CR2, HNF4G, PER2, CRMP1, ASH1L, LMNB2, RERE, VLDLR, NPY, HNF4A, CPEB3, DDX5, SP110, MMP7, TLR4, IKZF2, CASP6, GPHA2, PIK3CD, PTGIR, DNMT3A, BMPR1A, HIPK2, ATG12, PARP8, TRIM32, HIVEP2, CDX2, RAC2, LPL, BCL2, SERPINC1, FOXO3, HSD11B2, F9, VEZF1, PTP4A1, ACAT1, PRG2, CRIPTO, GFER, PWWP2A, FLI1, CRYAB, MYB, NCOA3, PIGR, HSPB1, MAZ, ANGPT2, ELL3, CYP2E1, DNAJA4, PREX1, TRIM71, CXCL5, PRAP1, NRF1, MED1, TMSB15A, ABCC10, ESRRG, MEF2A, HBZ, NCOA1, RPS6KB1, MKI67, TNFRSF10B, LIMK1, OPRM1, E2F6, NAIP, NFE2, TOB2, ERVK3-1, CRTC2, RNASE2, IRF4, SIKE1, CYSLTR2, MSLN, STAT6, PPARA, GALNT7, CCL22, GYPB, CDH5, FOXA3, LTBP3, SI, NAT1, MEN1, PROM1, CCND2, NKRF, FCER2, NQO2, GADD45A, PBX1, ARNT, FAS, SMO, HGF, MCL1, TCF7, GUCY1B1, NID1, RHO, GDAP1, CBLN2, GAST, TFF1, NIPAL2, MMP9, RBPJ, SYPL1, EMX2, XRCC6, LYL1, FGFR3, UBAP1, ATP2C1, SFTPD, HCST, FCER1A, BARD1, GBP1, PIAS3, RUNX3, PODXL, IBSP, SMARCA5, RARA, TP53, SRY, TSPAN14, SOX2, PTHLH, KIF23, DLL1, HLTF, INHBB, LRRC4, COPS5, TNFSF10, TK1, SMARCD1, HAS2, PPP1R13B, ASZ1, IL12A, SMAD7, KLK10, MAPK10, C10orf143, TAF7, RAD51, CNOT6L, E2F7, NOVA1, AURKB, ZIC1, CDH13, CEBPB, MMP10, CCR5, AFP, MN1, SMAD1, STAT4, NR2F1, C1QBP, WWOX, PLA2G7, HNF1A, LTF, RORC, PURA, BCL6, ZFAND4, SERPINA3, REXO1, NFATC2, PREPL, ZBTB4, LIPC, GPC3, EGLN3, CCKBR, IER2, HSPH1, PHLPP1, ANGPTL4, IL32, BMI1, ETV5, RAB13, ARHGAP19, MUC7, TCF3, UXT, MAPK3, RUNX1, CYLD, TIMP3, PIK3CG, MSMO1, SIAH1, TGFBR2, RAX, DCN, CEBPE, BRD3, BRD7, FOXN3, ABCG8, COL7A1, NCAM1, L1CAM, TLR7, TP53INP1, KIRREL2, MAPK9, NOTCH2, MYH2, IL2RG, CDC25C, RELA, TFAM, HMGA1, ADAM12, EIF2AK1, POU1F1, MAPK8, SPRR1B, IFNB1, HTR2C, LIF, SOCS6, RHOB, GRAP2, IRS2, PLAUR, CD3E, NOLC1, UBQLN1, TLN2, PARP1, SOX4, PCNA, ROCK1, PAX6, PLAG1, ELOF1, UGT1A8, NR1D1, APOA1, DICER1, TRAF6, CYP2U1, NFAT5, VAMP7, CFTR, LTB, VWF, FSCN1, TCF7L2, NRP1, CSF2RA, DUSP10, BMP2K, COL13A1, SRF, TACC3, EDNRB, NTRK3, IGF1, HOXA10, RAB5A, ECHDC1, PPARG, NKX2-8, ADH5, GPC1, WDR4, DOCK7, FOSB, FURIN, RECK, PYGO2, SREBF1, HSPA5, PTMS, NOTCH4, PPIF, TP53I11, ESR2, ACP1, STAT5A, MYOCD, ITGAV, PAX2, TBXA2R, ZHX2, HBB, DTX1, FUS, SMARCB1, ATF2, IFNGR1, FGFR1, CYP2B6, PAK4, IL2RB, F11R, CDKN2A, CLDN5, STAT2, LATS2, SIRT1, IL12RB2, TXK, MTAP, DCT, ATAT1, HDAC1, KLF8, B3GALT5, MST1R, PAEP, CLC, CDKN1B, MZF1, IL21, PRF1, SNAI2, IFI6, SH3BGRL, WT1, APOE, TNNI1, APOC2, NTF3, CCNB1, HDHD2, DSC2, COL4A2, IGF2, CASP14, SIRT6, NFKB1, NARS1, BMPR1B, EPHX1, KLF17, NR3C2, EDA, DIRAS3, PTPRF, ATXN1, ITLN1, CAPNS1, RAC1, RUNX1T1, FOXM1, SRSF1, MSN, MYH6, BIRC5, NFE2L2, STX1A, BMAL2, NCF1, CTNNB1, NCOR2, PLOD3, TMEM184B, F2R, FERMT2, CDK6, SOX18, CSHL1, TUNAR, DNAJB4, C3AR1, IL11, CD14, FOXD1, SP4, CRYBG1, ID4, FSD1, EGR3, SPRY2, ELF3, CDKN1A, MTMR14, GSS, RTCA, RPS6KA5, ACOX1, CXCR4, VDR, SNCG, JUP, FYN, SERPINB9, NKX3-1, ZEB1, CPEB4, BAG4, MEOX2, RAB25, TAB1, IL6, MLEC, SLC39A1, HDC, NOG, ITIH1, TCEAL1, USF1, THPO, NR2E1, SRD5A1, MMP13, SPRED1, MAP3K8, CA9, RARG, SOX9, MDM2, HP, ZNF217, CREBBP, ZNF384, CEBPA, TBP, TMT1A, SMAD4, ZNF143, CCL17, CALCR, MET, PPEF1, NEK2, KIF2A, IL1RN, PAK1, ACVR2A, MMP1, PUM2, ICAM1, BACE1, LDHB, HSD17B7, NR1H4, CA1, EGFR, NR2F2, MAT2A, CIITA, VPS4B, DNMT1, ARHGAP12, HES5, NOTCH3, MIOX, NR1I2, MITF, GJB1, PRKAR1A, FGFR4, BDH2, MMP14, E2F3, S100A6, YAP1, LIN28A, PDPN, CD68, PHOX2A, PTPN23, CCDC6, LIPG, DMTF1, SLC10A2, IL17A, FAM135A, PIK3CA, MYC, NFYA, BCAS3, ME2, PRKCH, ADH1C, EP300, PPP2R5E, TFAP2B, CTCF, LRRC59, SFPQ, HOXA5, MSH2, CXCL10, AIFM1, IKZF1, MRPS27, TLR10, BNIP3, PKD1, NR2C2, CASP9, PTPN6, OSGEPL1, KRT32, TGFBI, SMAD3, B3GALT4, GABPA, NDRG2, SCARB1, NR3C1, KISS1, NCAPG, NFKB2, NAB2, PRTN3, TFF2, ZBTB10, BGLAP, KLF13, SMAD2, CREB5, KIT, TAF6L, LEF1, AKR1B10, ACBD3, ACSL4, FOXP3, ZNF300, ABL1, ETS1, ALAS2, C3orf18, AMBP, MYLIP, NF1, CYP3A7, SPP1, AGPAT2, TXN, ARHGAP32, ACVR1, PLK2, MYBL1, CHUK, CYP27A1, TFRC, XDH, ZNF106, TENM2, AKR1C3, CERT1, COL3A1, SLC9A8, ZNF395, TNFRSF1B, GRHL2, IFIT1, ANGPT1, MSR1, GPX2, EED, MCM10, HOXC13, SMN1, SLC22A10, CTDSP2, SERPINB5, ARL2, UGT1A10, REST, REG4, NANOG, PLAU, BTG2, PHOX2B, ITGB3, PPM1D, IKBKB, GAPDH, ANKRD46, TGIF2, PPP2CA, MPO, PLK1, CYP46A1, CETP, CXCL13, TMED7, CHIT1, KDR, HIPK3, S100A8, KLF9, ATF4, ELF4, SRD5A3, INSM1, XAF1, PPBP, DMBT1, ABCB11, SNAI1, ZNF281, MAP2K3, EFNB2, AHR, SUZ12, POU2F1, GFI1, STAT1, IMPDH2, NPPA, HAND2, PDGFRA, POLE2, CYP17A1, S100A4, GATA1, BRCA1, DOCK1, EIF4G2, ITGB1, CTSD, RUNX2, RICTOR, SET, PPP3CA, AKR1C2, NLK, NOTCH1, GLI1, GLCCI1, OSTM1, USF2, TGFA, HOXB5, CXCL12, CTNNAL1, FASN, CREB1, ADAR, LDHC, HSD3B2, THRB, OTUB1, NR0B1, SPI1, TERT, RB1, ADGRL2, CXCL8, TGFB2, CCR7, HES1, CADM4, KRAS, ROBO1, CCL19, IFITM3, ABCB6, SLC5A5, NGB, FOSL2, MGMT, BRAF, CSF3, TUG1, TJP1, SP3, JAG1, HBP1, ISL1, YOD1, MEF2C, POMC, KLF1, TRMT13, RARB, GRIA2, SAP30L, GUCY2C, PRKCQ, YBX1, GABPB1, MAOB, CHI3L1, TIMP2, CASZ1, LGALS1, COL2A1, FBLN1, USP4, STAT3, VIM, GATA3, TXNRD2, EGR1, HBEGF, ADAMTS1, TSC1, SLC25A3, CGA, SSTR2, ANXA2, CREM, VAV1, IGFBP5, AQP3, SGPL1, NQO1, DYRK1A, BHLHE40, POU5F1, TNF, JUN, NFATC1, POU3F2, TUSC2, ESR1, VEGFA, NTRK2, RBM15, MIP, MBP, RAB14, HTT, SLC34A1, FOXP4, ALB, IMPDH1, PLCG1, ACTB, CEP83, ABCG2, HSD17B1, F3, HOXB2, MRC1, IFNL1, DGUOK, ADAM9, MTA1, DPP4, HBG1, RPA2, ALOX5, PRKCB, HOXA1, TCN2

Column: Table_2.XLSX-Sheet1-Unnamed_2
Caption: the transcriptome data in BC, we constructed a BC-specific CRN (section “Materials and Methods,” **Supplementary Table S2**)  The list of BC-specific CRN  Click here for additional data file
Genes (1003): RUNX3, TP53I11, CCND2, HP, ZBTB4, HSPH1, TGFBI, VEGFC, EDF1, IRS1, F3, MRPS27, PTEN, COPS5, ATG3, S100A6, CDK6, MAPK3, KIF23, IFNL3, PPP1R13B, LASP1, ME2, DCN, PIK3CA, BDKRB1, TAB3, ALDOC, VLDLR, MYH1, FXR2, MMP3, SERPINA3, CREB5, EIF4G2, E2F3, DUSP10, DPP4, DNAJB4, ATF1, SERPINC1, COL3A1, PTPN23, WWOX, APOA1, CHIT1, HBB, MSH2, TCN2, DDX53, TNFRSF10A, MMP13, SHANK2, NQO2, NOS1, HOXA10, SOST, ACTB, TXN, FOSL1, RALA, KRT14, CCL11, HBP1, GFER, MSN, POLE2, AGPAT2, MYLK, TK1, ISL1, CCL26, SOCS3, INHBB, PKM, RBM15, CDC34, SMARCB1, IGF2, NTRK3, PLAUR, SLC22A10, PPP3CA, C3orf18, KIRREL2, CASZ1, ITGAM, MRC1, BRAF, SH3BGRL, MAP2K6, SOX2, SLC7A1, GDF5, IMPDH2, NAIP, PRF1, RPS23, H3-3B, SPI1, PPP2R5E, KIT, ESR1, UGP2, JAG1, IL13RA1, GPC1, CDK2, PEX11G, LEF1, EGLN3, NOLC1, RND3, PSG5, SFRP1, TSC1, CBLN2, ID2, SIRT1, HES1, CEBPB, PHLPP1, CTSD, GYPB, PRG2, DIRAS3, TFAM, MAT2A, CYP2U1, LIPC, MAPK10, TPPP3, PAX6, IER2, KRT32, LDHC, IKZF2, C1QBP, CXCL13, RAD51, SYPL1, PIN1, APOA5, LDHB, OPRM1, MIP, IDH1, ETS2, PKD1, SOCS6, ROBO4, MYC, BMPR1B, SLC6A2, MMP1, ARHGAP19, ATAT1, LCP1, SNAI1, CORO2B, LRRC4, WDR5, GAA, TFF1, FMR1, NQO1, CYP11A1, YES1, PTH, SMPD3, SLC12A4, CYP27A1, TNFSF13B, CASP14, NR2E1, PTPN9, SFPQ, BCL2L1, HSD11B2, MMP12, KRT16, PPIF, PRKCH, MFF, PYGO2, EFNB2, ZHX1, CDH1, HIPK3, CREBZF, GRN, HMGA1, DAXX, PWWP2A, SPRR1B, SLC10A1, MBNL3, PLK1, ARNT, CCL20, TNFRSF10B, NRIP1, HOXA1, MMP2, IRF1, ICOS, ASZ1, VGLL4, CCND1, TXNRD2, TGFA, KIF2A, CXCL10, EDA, GNAQ, NLK, TLR10, IVL, IL3RA, LPL, ADAMTS1, MAP2K3, AFP, ITIH1, BRCA1, ZEB1, DNMT3A, HSPB1, AMBP, IL3, IL2RA, THPO, CCL19, DPP3, POLK, PAEP, KRT1, ZBTB2, HCST, RAB25, BCL2, AQP3, SLC23A2, TNFSF14, ATM, SERPINA5, GAB1, DNPEP, ACP1, SRD5A1, IL12RB2, GNAI2, GAST, ANKRD46, CD53, RERE, LTBP3, GDF15, VSNL1, HTT, NTF3, NOTCH3, EFNA4, BTG2, ANGPT2, CLDN5, B3GALT4, STX1A, TMED7, CYP19A1, MAGEA3, CYP2C19, GOLPH3L, SP7, SP110, CSHL1, PLD2, POMC, FCER1A, S100B, SLC9A8, FGFR4, TMT1A, MYH7, CRMP1, VAMP7, IRS2, SAP30L, NEUROG3, ANXA2, HMMR, WNT5A, HIF1A, HSPA4, FASLG, HBE1, SMARCA5, NDRG2, ALOX5AP, ROCK1, MGMT, ATP2C1, PAK4, SMAD7, PURA, PARG, MTAP, MLH1, MPO, CXCL12, RUNX2, MSLN, WNT2B, IFIT1, TACC3, MAP2K1, LDOC1, FBXW7, CAPRIN1, CXCL5, CCR5, PTPN6, FTH1, ARNT2, ABCA7, FOXD1, EEF1A1, TBXA2R, TLN2, CD3G, VHL, NOTCH1, RXRA, SPRY2, CGA, PTPN11, TXNRD1, CYP4F3, CLDN18, TMEM184B, TIAM1, PPEF1, HBEGF, MIS12, CRYAB, CDH13, ADAMTS12, TIMP2, PIM1, IGF1R, CTNNB1, ERBB3, KISS1, CAPNS1, GNRHR, IFNG, GALNT7, LY96, BIRC5, ETS1, CNN1, F2R, NPY, PIK3CD, RECK, PARP8, HGF, NF1, ERVK3-1, MTMR14, HMGN2, ALB, PTGIR, HMOX1, NAT1, ZFAND4, IL6, CCKBR, LAMP1, UGT1A8, PDGFRA, PRTN3, ABCB11, TLR9, FGFR1, MYCN, RAB34, ZNF106, MYH9, IFI6, CYP51A1, CCL22, GSTP1, TUG1, FADD, LUM, GUCY2C, TENM2, IFNGR1, TAB1, ITCH, AKR1C3, FUS, MMP15, SLC19A2, SMAD3, BAG4, CFTR, MAPK14, WARS2, MET, PIK3CG, PRKCQ, NKIRAS2, WNT10B, GLCCI1, SMN1, OTUB1, YOD1, USP25, PREX1, FAS, APP, GPHA2, SULT1E1, KLK4, TGIF2, UXT, KLF4, ROBO1, IL32, GSS, UGT1A10, TRIM71, HAS2, NFKB1, SWAP70, MED1, SEPTIN7, HK2, PRAP1, ZNF217, CTNNAL1, FERMT2, HDHD2, GJA1, RNF2, SELE, CXCL1, MYLIP, SLC39A1, SLC45A3, RHOB, FANCG, CD8A, PPM1D, IGFBP1, TP53, ATXN1, NID1, GRB2, EGR1, ABCB6, VPS51, KRT4, XAF1, PTMS, PCNA, NGB, FOXO3, TGFB2, PSAP, TGFBR2, GAPDH, NASP, TERT, RBP4, RAC1, CD68, CRIPTO, CR2, ELF4, LAMC1, GRAP2, ABCG8, MIOX, L1CAM, VIP, TF, GFAP, GJB1, TLR2, PLCG1, CDH2, CD14, TIMP3, ITGA2, ABCC4, BCL6, GLS2, ACOX1, HDC, RUNX1, PSMD9, CAT, SP1, CHGA, ANAPC16, SERPINH1, SLC19A1, RB1, NEU3, SCARB1, CDC25A, VPS4B, NFIA, CD4, PIAS3, MYBL1, FGF20, GNLY, NCOA3, PARP1, MUC7, RAB13, MMP10, CCR7, TNNI1, PPOX, CPEB4, TRAF6, KLF17, BCL7A, TNFSF11, WNT4, PSIP1, PTPRF, IFNL1, RTCA, LIMK1, ABCG2, GH1, CADM4, CRYBG1, SIKE1, CBL, HAND2, TOB2, CASP8, CHUK, IBSP, EZH2, APOC2, ST7L, CTDSP2, RTN4, TRIB2, RHOA, LRRC59, CD80, STAT3, ICAM1, PLAU, MAPK8, IL12B, JUN, MTNAP1, SNCG, FAM135A, EGFR, ZHX2, ITGA5, BCAS3, TJP1, SLC10A2, OSTM1, GDAP1, E2F1, CYB5A, ABCC1, EIF2S3, WDR4, CD36, SMAD4, NCOR2, SPP1, CYP2A13, RAB5A, LOXL4, SLC47A1, SFTPD, KEAP1, AANAT, ARL2, SRD5A3, ITGAV, FOXP3, HOXB8, PTHLH, ARHGAP32, PROM1, RORC, DMBT1, EPAS1, AHSG, MDM2, UBE2I, CYP2B6, ADGRL2, NCF4, NPPA, EIF2S1, CYP46A1, CYSLTR2, NCF1, SMO, CERT1, FOXM1, LIF, TRMT13, PBLD, HBG1, DGUOK, COL4A2, BACE1, COL13A1, ITGB1, ODC1, NOTCH4, RAX, TNFSF10, SNCA, SLC34A1, USP4, E2F6, AURKB, IMPDH1, LGALS1, RNASE2, SLC1A3, DYRK1A, GATA3, CCNB1, LYN, PRPF38A, EPO, AFAP1, F9, TNK2, S100P, HDAC4, MAPK9, EDNRB, FURIN, PIGR, DCT, NRP1, ITLN1, VEGFA, CALCR, FOXN3, KLF6, S100A8, SUZ12, IQGAP1, ELL3, CYP17A1, BAK1, BGLAP, DNMT3B, ACVR2A, CDK2AP1, IGF1, RIDA, MYH6, C3, PNP, PLAG1, MSR1, PPP2CA, CNOT6L, NCAPG, MAOB, CXCR4, LDLR, HTR2C, RHO, CEACAM1, CDK4, MYBL2, ACBD3, IL11, ATP1A3, MBP, NOG, TSPAN14, NDST1, PRKD1, KLK10, FYN, UHRF1, NET1, SERPINB5, CPEB3, FSCN1, RAB14, SLC25A3, SNAI2, CCL17, NEK2, TAFAZZIN, SOCS5, NES, NPAT, GRB10, TPM1, MMP14, TOP1, ADAM9, C3AR1, S100A10, PLA2G7, SLC15A1, PPARA, UNG, MAP3K8, FASN, TAF6L, BCL2L11, VAC14, ABCD2, TNFRSF1B, DLL1, PRKCB, MCM10, NR0B2, SDCBP, BDNF, IL21, LIPG, TGFBRAP1, ACVR1, EPHX1, NARS1, MIF, GPD2, RAVER2, RICTOR, DSC2, ALAS2, TYMS, CXCL8, CYP1B1, RAC2, TG, CAD, CDH5, TAF7, TLR4, BRCA2, CYLD, SDHA, CAMK4, UBQLN1, COL2A1, BMI1, MMP9, SERPINE1, TNFSF12, CSF3, KLK3, DIS3L2, CASP9, VIM, SREBF2, HIPK1, VCAN, DIO1, ITGB3, MST1R, GPX2, PPAT, FGFR3, IFITM3, GPC3, PREPL, GADD45A, ECHDC1, UTP20, PUM2, CYBA, ALOX15, IL2RG, PPBP, ACSL4, DGAT1, SLC34A2, ERG, ADH5, AHSP, RET, CADM3, CSF1, ID4, PYCARD, DNMT1, NPNT, B3GALT5, MSMO1, FBN1, MLEC, PRKCE, AGO2, S100A4, PLK2, CDKN2A, BARD1, ADRB2, ABCC10, TP53INP1, HBZ, S100A9, ZBTB10, CHI3L1, PAK1, POU5F1, SLC19A3, REG4, MEN1, IGFBP5, CD3E, SGPL1, VWF, RPS6KB1, P2RX7, OSGEPL1, CDC25C, MCPH1, GRIA2, SIAH1, EIF4E, FSD1, CLC, CRHBP, ALOX5, MEF2C, TBXAS1, BDH2, PTK2, TAF12, KDM1A, S1PR1, SERPINB9, WEE1, GIT1, MKI67, PRKG1, TCEAL1, RAD52, HSPA5, UGDH, ADAM12, NRAS, LATS2, DOCK1, HOXB2, IL10, STAR, CASP6, ARHGAP12, PODXL, IFT38, CDKN1B, SLCO1B3, SLC2A4, MC2R, IL12A, ITGB7, CCNE2, CA1, EIF6, PLCB1, RAF1, MN1, F11R, MEOX2, LMNB2, KRAS, CYP2E1, IL13, SPRED1, SOX4, AKT1, EIF2AK1, GUCY1B1, MNT, LAT, COL7A1, CA9, BSG, CD40LG, NFE2L2, CETP, EMX2, HSD17B7, SLC5A5, BRD3, PER2, SI, HSD17B1, UBAP1, HSD3B2, ATG12, GATM, IL17A, CD44, CNTFR, CCNA2, HIPK2, TFF2, APOE, FCER2, IKZF3, TUSC2, NOTCH2, CEP83, DNAJA4, ADAR, SET, DOCK7, SMOX, IL2RB, SRSF1, EZR, MAPRE1, DMTF1, NOVA1, XDH, NCAM1, CREBL2, DKK1, GJB2, APAF1, ZEB2, B2M, TMSB15A, STAT1, DDX6, IKBKB, AKR1C2, HOXB5, ABL1, DTL, PLOD3, PTP4A1, PDPN, BMP2K, ERVW-1, TFRC, SFTPA2, AKR1B10, AIFM1, DICER1, SMARCD1, HSP90AA1, MC4R, MMP7, FOXP4, GLTP, NTRK2, TMPRSS2, PTPRD, MCAM, VCAM1, HIVEP2, ABCB1, APOB, EPOR, CCL7, ANGPT1, ADH1C, NIPAL2, LTB, MYH2, FBLN1, NR1I2, ACTA2, CYP3A7, EID1, CSF2RA, FLG, ACAT1, MCL1, PRKAR1A, FCER1G, ITGA11, CHL1, WIF1, IL1RN, ENG, ANGPTL4, PTGS2, GBP1

Column: Table_5.xlsx-Sheet1-Unnamed_1
Caption: 71 factors had been verified to be associated with BC in recently published articles (**Supplementary Table S5**)  The top 100 ranked candidate BC-associated factors validated by recently published articles  Click here for additional data file
Genes (83): TRIM32, ETS1, TCEAL1, PTPRD, ZBTB4, LTF, TRIB2, ERVK3-1, PUM2, SP1, GRB10, ARHGAP32, NRIP1, LIN28B, HBEGF, RUNX3, CCNE2, SNCA, AGO2, SREBF2, RUNX2, YAP1, EGR3, SMAD1, BMI1, CEBPA, TFAP2A, ITGA5, LIN28A, TFF1, VIM, CASP9, CD44, PODXL, SPRED1, IL13, E2F3, TP63, MMP13, KLF4, SMAD7, RUNX1, CDK6, YY1, SLC45A3, NFE2L2, HMGA1, HOXA10, TAL1, TP53INP1, GATA1, EGR1, ADAM9, NFKB1, E2F6, MAPK14, SP3, ABCB1, GRHL2, TNFRSF10B, KDM1A, VEGFA, IRF1, EED, DIRAS3, ELK1, MITF, PURA, TLN2, SOX9, CEBPB, BCL2L11, PPARA, SERPINE1, FOSL1, FAS, PHLPP1, CEBPE, CDKN1A, MYC, ID1, IRS1, MAX

Column: Table_5.xlsx-Sheet1-Unnamed_2
Genes (82): RUNX3, HMGA1, SPRED1, TLN2, E2F3, ERVK3-1, SERPINE1, NFKB1, PHLPP1, DIRAS3, ETS1, NFE2L2, SNCA, CD44, MMP13, EGR3, SMAD1, GRHL2, NRIP1, GRB10, LIN28A, LIN28B, IRF1, IL13, KLF4, MAX, CASP9, PUM2, VEGFA, AGO2, KDM1A, GATA1, CDKN1A, EGR1, RUNX2, FAS, TP53INP1, SMAD7, YY1, TRIB2, ZBTB4, HBEGF, TRIM32, TNFRSF10B, FOSL1, SP1, VIM, ELK1, E2F6, BCL2L11, CEBPE, ITGA5, ABCB1, CEBPB, TFAP2A, LTF, ADAM9, IRS1, TCEAL1, SLC45A3, SREBF2, TAL1, PTPRD, PODXL, YAP1, BMI1, MYC, CEBPA, TFF1, PURA, CDK6, SOX9, MITF, CCNE2, RUNX1, PPARA, EED, TP63, HOXA10, MAPK14, SP3, ARHGAP32
